Paper: PMC10561715
Gene lists read by software from the paper's tables and supplementary files (Rummagene). Names were converted to human gene symbols, whatever the organism studied; row order is not kept.

Column: jciinsight-8-173287-s194.xlsx-Figure_2E-Unnamed_1
Caption: Supporting data values
Genes (5): DTX3L IFIT1 ISG15 RSAD2 RTP4

Column: jciinsight-8-173287-s194.xlsx-Figure_2F-Unnamed_1
Caption: Supporting data values
Genes (7): CCR2 GZMB IL2 PRF1 SLAMF7 TNFRSF8 TNFRSF9

Column: jciinsight-8-173287-s194.xlsx-Figure_2G-Unnamed_1
Caption: Supporting data values
Genes (7): BNIP3L CASP3 CASP8 FASLG MXD1 SMPD1 XAF1
